Paper: PMC8410865
Source: Rummagene, which extracts columns of genes from supplementary tables. Genes are given as human symbols even where the study used another organism, and not in the table's order.

Column: 41598_2021_96470_MOESM1_ESM.docx-1-Genes
Caption: the sequencing data set of 363 PAAD patients, m5C regulatory gene mutations appeared in **1**  Supplementary Information
Genes (13): ALYREF DNMT1 DNMT3A DNMT3B NOP2 NSUN2 NSUN3 NSUN4 NSUN5 NSUN6 NSUN7 TET2 TRDMT1

Column: 41598_2021_Article_96470.nxml--Unnamed_0; 41598_2021_Article_96470.nxml--Genes
Caption: Based on the above results, we performed a LASSO technique on the 1**3**  Results of lasso analysis of m5C regulatory genesNSUN6DNMT3ANSUN2NSUN3DNMT3BTET2DNMT1NSUN7NSUN4NSUN5ALYREF
Genes (11): ALYREF DNMT1 DNMT3A DNMT3B NSUN2 NSUN3 NSUN4 NSUN5 NSUN6 NSUN7 TET2
